Paper: PMC12432052
Gene lists read by software from the paper's tables and supplementary files (Rummagene). Names were converted to human gene symbols, whatever the organism studied; row order is not kept.

Column: 10533_2025_1270_MOESM1_ESM.docx-1-Unnamed_0
Genes (7): C2, C3, C4A, C5, C6, C7, CFI

Column: 10533_2025_1270_MOESM1_ESM.docx-2-; 10533_2025_1270_MOESM1_ESM.docx-3-Unnamed_0
Genes (9): C2, C3, C4A, C5, C6, C7, POMC, PON1, TRDN
